Source: Rummagene, which extracts columns of genes from supplementary tables. Genes are given as human symbols even where the study used another organism, and not in the table's order.

Genes (426): ABHD17A ABI3 ACAP2 ACTN4 ACTR2 ADAM8 ADGRE5 ADGRG1 ADRB2 AHNAK AKAP13 AKIRIN2 AKNA ANXA1 ANXA2 ANXA5 ANXA6 AOAH APBB1IP APMAP APOBEC3G APOL6 ARAP2 ARF1 ARF5 ARF6 ARHGAP25 ARHGAP26 ARHGAP9 ARHGDIA ARHGEF3 ARID4B ARL4C ARL6IP1 ARL6IP5 ARPC4 ARPC5L ARRB2 ATF3 ATF7IP ATP2B4 ATP5F1B ATP6V0C AUTS2 B4GALT1 BATF BCL3 BHLHE40 BIN2 BRD2 BTN3A2 BUB3 C12orf75 C1orf21 CALM1 CALR CAP1 CAPN2 CAPNS1 CAST CBLB CBX4 CCDC88C CCL4 CCL5 CCNH CD244 CD247 CD300A CD3G CD53 CD63 CD74 CD81 CD99 CDC42EP3 CDC42SE1 CDK17 CDK2AP2 CDKN2D CEP78 CFLAR CHST11 CHST12 CITED2 CLEC2B CLIC1 CLIC3 CMC1 CRIP1 CSK CST7 CTSC CTSD CTSW CX3CR1 CYBA DAZAP2 DDIT3 DDX3Y DHRS7 DIAPH1 DNAJC1 DOK2 DUSP10 DUSP5 DYNC1H1 EEF1G EFHD2 EID1 EMB EMP3 EOMES ERN1 ETS1 EWSR1 EZR F2R FBXW5 FCGR3A FCRL6 FDFT1 FGFBP2 FGR FLNA FMNL1 FOSL2 FYN GABARAP GABARAPL1 GADD45B GAPDH GBP5 GIMAP4 GIMAP7 GLIPR1 GLS GLUL GNAI2 GNAS GNB1 GNB2 GNG2 GNG5 GNLY GPI GPS2 GSTP1 GZMA GZMB GZMH GZMM H1-10 H1-2 H1-4 HCLS1 HERPUD1 HERPUD2 HLA-DPA1 HLA-DPB1 HLA-DQA1 HLA-DRB1 HLA-DRB5 HLA-F HNRNPA2B1 HNRNPL HOPX HP1BP3 HSP90AA1 HSP90B1 HSPA1A HSPA1B HSPA5 ID2 IDI1 IDS IER5 IER5L IFITM1 IFITM2 IFNG IGF2R IKZF3 IL10RA IL2RG IL32 IQGAP1 IQGAP2 IRF1 ITGA4 ITGAL ITGB1 ITGB2 ITGB7 JAK1 JAZF1 JUND KLF2 KLF3 KLF6 KLRC2 KLRC3 KLRC4 KLRD1 KLRG1 KLRK1 KMT2E LAG3 LCP1 LCP2 LDLR LGALS1 LIME1 LITAF LLGL2 LMNA LRRFIP1 LSP1 LY6E LYAR MACF1 MAP1LC3B MAP2K2 MAP3K8 MAPK1 MAPRE2 MATK MBNL1 MBP MCL1 MED15 METRNL MRPL10 MSN MT-ATP8 MT-ND4L MT-ND6 MTPN MTSS1 MXD4 MXRA7 MYADM MYBL1 MYH9 MYL12B MYO1F MYO1G NAA50 NAPA NEDD9 NEU1 NFATC2 NHERF1 NIBAN1 NKG7 NUCLEOLIN OASL OPTN ORAI1 OSTF1 PABPN1 PARP8 PAXX PDIA3 PGAM1 PIK3R1 PLAAT4 PLEK PLEKHF1 PLIN2 PMAIP1 PNRC1 POLR2A PPIB PPP1CA PPP1R12A PPP1R15A PPP1R18 PPP2R5C PPP3CC PRDM1 PREX1 PRF1 PRKCB PRSS23 PSAP PSMA6 PSMB10 PSMB8 PSMB9 PTMS PTP4A2 PTPN18 PTPN22 PTPN4 PTPRC PTPRCAP PTPRJ PXN PYHIN1 RAB1B RAB37 RAB5C RAB5IF RAB8B RABGAP1L RAC1 RAC2 RAD21 RALGDS RALY RAP1B RASAL3 RASSF1 RBM38 REL RHOA RHOB RHOC RNASEK RNF149 RNF166 RNF19A RNF213 RORA RPS4Y1 RSRP1 RUNX3 S100A10 S100A11 S100A4 S1PR5 SAMD3 SAMSN1 SASH3 SAT1 SELPLG SEPTIN7 SERINC1 SERTAD1 SF3A2 SF3B1 SH2D2A SH3BGRL3 SH3BP5 SH3KBP1 SHISA5 SKAP1 SLAMF7 SLC15A4 SLC20A1 SLC38A2 SLC7A5 SMAD7 SP140 SPN SPON2 SPSB3 SQSTM1 SRGN SRPK2 SRRM2 SSBP3 SSBP4 STAT3 STK10 STK38 STOM SUN2 SYNE1 SYNE2 SYTL1 SYTL2 SYTL3 TAF10 TAGAP TAGLN2 TAP2 TBX21 TCF25 TCIRG1 TENT5C TERF2IP TGFB1 TGFBR3 TLE5 TLN1 TMEM50A TMX4 TNF TNFAIP3 TNFRSF1B TOMM6 TPM3 TPST2 TRAPPC10 TSEN54 TTC38 TUBA1B TUBA1C TUBB TUBB4B UBE2F UBE2S UBXN4 UCP2 UPP1 UTRN VCP WAS WIPF1 XBP1 XCL2 YPEL3 YWHAB YWHAQ YWHAZ ZAP70 ZBTB1 ZBTB38 ZBTB7A ZEB2 ZFP36 ZFP36L1 ZNF683 ZYX
Column: 40164_2024_560_MOESM1_ESM.xlsx-Table_S3-Table_S3_The_average_gene_expression_level_in_tumor-reactive_T_cells_and_bystander_T_cells_Delta_1

Genes (100): ABHD17A ACTN4 ADGRG1 AHNAK ANXA1 APOBEC3G ARL4C ARPC5L ATP6V0C BHLHE40 C12orf75 C1orf21 CALR CAST CCL4 CCL5 CD74 CD81 CD99 CDK17 CLIC1 CRIP1 CST7 CTSC CTSW EEF1G EFHD2 FCGR3A FCRL6 FGFBP2 FLNA FYN GNAI2 GNG2 GNLY GZMA GZMB GZMH H1-4 HLA-DPA1 HLA-DPB1 HLA-DRB1 HOPX HSPA5 IFITM1 IFNG IQGAP1 ITGA4 ITGAL ITGB1 ITGB2 JUND KLF2 KLF6 KLRD1 KLRG1 KLRK1 LCP1 LGALS1 LSP1 MAP3K8 MATK MBP MSN MT-ATP8 MYO1G NHERF1 NKG7 OPTN PIK3R1 PLEK PMAIP1 PRF1 PRSS23 PTMS PTP4A2 PTPRCAP PYHIN1 RAP1B RHOA RHOB RNASEK S100A4 S1PR5 SELPLG SMAD7 SPON2 SQSTM1 SRGN SSBP4 SYNE1 SYNE2 TAGLN2 TBX21 TGFB1 TGFBR3 TNF TNFRSF1B XCL2 ZEB2
Column: 40164_2024_560_MOESM1_ESM.xlsx-Table_S4-Table_S4_The_ratio_of_tumor-reactive_T_cells_in_certain_gene_expressed_cells

Genes (2264): AARS1 ABCA2 ABCA7 ABCB10 ABCC4 ABCE1 ABHD14B ABHD17C ABHD3 ABI1 ABI3 ABLIM1 ABRAXAS1 ABTB2 ABTB3 ACAA1 ACADVL ACAP1 ACLY ACOT9 ACSBG1 ACSS1 ACSS2 ACTN1 ACTN4 ACTR3B ADA2 ADAM19 ADAM8 ADAMTS14 ADAP1 ADCY9 ADD1 ADD2 ADGRE5 ADGRG1 ADGRG5 ADGRG6 ADM2 ADORA2A ADORA2B ADTRP AFAP1L2 AFG2A AFG3L2 AGBL2 AGFG2 AGMAT AHCTF1 AHCYL2 AHDC1 AHI1 AHNAK AHRR AIP AK2 AK9 AKAP11 AKAP12 AKAP13 AKAP17A AKNA ALCAM ALDH18A1 ALDH1B1 ALDH5A1 ALDH7A1 ALDH9A1 ALDOC ALKBH2 ALOX5AP ALPK1 ANAPC11 ANAPC16 ANK1 ANKLE1 ANKRD10 ANKRD13C ANKRD13D ANKRD33B ANKRD37 ANKRD44 ANKRD61 ANKS6 ANKZF1 ANLN ANO8 ANTXR2 ANXA11 ANXA2 ANXA5 AOAH AOC3 AP1G2 APBA2 APBA3 APBB2 API5 APOBEC3B APOBEC3G APOL1 APOL4 APP APPL2 AQP3 ARF5 ARF6 ARFGAP3 ARFGEF3 ARG2 ARHGAP10 ARHGAP11A ARHGAP15 ARHGAP19 ARHGAP25 ARHGAP32 ARHGAP33 ARHGAP45 ARHGAP9 ARHGEF1 ARHGEF37 ARHGEF6 ARHGEF9 ARID3B ARID5A ARL15 ARL3 ARL4A ARL4C ARL6 ARL6IP1 ARL6IP5 ARL8A ARMC2 ARMCX2 ARMH1 ARRDC2 ARSA ARSB ASB2 ASIC1 ASNS ASPM ASPNAT ASS1 ASXL1 ASXL2 ATAD5 ATF3 ATF6B ATG4A ATL2 ATL3 ATOSA ATOSB ATP11C ATP1A1 ATP2B4 ATP5F1E ATP6AP1 ATP6V0A2 ATP6V0A4 ATP6V1G1 ATP8B4 ATP9A ATRN ATXN1 ATXN10 AURKA AURKB AUTS2 B2M B3GALT9 B3GNT2 B3GNT5 B4GALNT4 BACH2 BAD BAG3 BAK1 BATF BAX BAZ1B BBS12 BCAP29 BCAS3 BCAT1 BCDIN3D BCL11B BCL2A1 BCL2L1 BCL2L11 BCL3 BCL6 BCL6B BEND3 BEND4 BHLHE40 BICRA BIN2 BIRC5 BLACAT1 BLVRA BLZF1 BMAL1 BMF BMP1 BMS1 BNIP3 BOLA2B BORA BRCA1 BRD10 BRD3 BRD8 BRI3BP BSCL2 BSN BST2 BTBD1 BTBD6 BTG2 BTN2A2 BTN3A1 BTN3A2 BUB1 BUB3 C11orf21 C1QTNF4 C1orf159 C1orf198 C1orf56 C1orf74 C20orf96 C2CD2 C2CD4D C2CD5 C3orf52 C4BPB C5orf63 C6orf120 C6orf89 C9orf72 CA13 CABLES1 CABLES2 CACNA1D CACNB3 CAD CALCOCO1 CALHM2 CALM1 CALM2 CALM3 CALR CAMK1 CAMKK2 CAMLG CAND1 CAPN2 CAPRIN1 CAPZA1 CARD11 CARD16 CARD19 CARM1 CASK CASP1 CASP3 CASP4 CASP7 CASP8 CASP8AP2 CBFB CBR4 CBX4 CBX7 CBY1 CBY3 CCDC102A CCDC107 CCDC122 CCDC126 CCDC136 CCDC150 CCDC159 CCDC167 CCDC25 CCDC3 CCDC50 CCDC6 CCDC69 CCDC71 CCDC74A CCDC74B CCDC88B CCDC90B CCDC92 CCL1 CCL22 CCL3 CCL3L1 CCL4 CCL4L2 CCL5 CCM2 CCNA2 CCNB1 CCNB2 CCNDBP1 CCNE2 CCNF CCPG1 CCR1 CCR2 CCR5 CCR7 CCT8 CD101 CD151 CD2 CD22 CD226 CD244 CD27 CD276 CD38 CD3E CD3G CD4 CD40LG CD44 CD5 CD52 CD59 CD63 CD7 CD70 CD79B CD80 CD82 CD86 CD8A CD8B CD8B2 CD9 CD96 CDC14B CDC20 CDC25A CDC25B CDC25C CDC37 CDC42SE2 CDC6 CDCA2 CDCA3 CDCA8 CDH24 CDIP1 CDK1 CDK19 CDK2AP1 CDK2AP2 CDK5R1 CDK5RAP2 CDKN1A CDKN1B CDKN2A CDKN2C CDO1 CDT1 CDYL2 CEACAM1 CEBPZ CELSR3 CENPA CENPE CENPI CENPT CENPV CENPW CEP128 CEP55 CEP57 CEP89 CERK CERKL CERT1 CETP CFAP97 CFLAR CGREF1 CHAC1 CHAF1B CHAMP1 CHCHD5 CHD7 CHDH CHEK2 CHERP CHML CHMP6 CHMP7 CHST11 CHST12 CHST2 CHSY1 CIP2A CIRSR CIT CKAP2 CKAP2L CKAP4 CKAP5 CKS1B CKS2 CLCN2 CLDND1 CLEC11A CLEC2B CLEC2D CLIC4 CLIC5 CLIC6 CLINT1 CLIP4 CLMB CLNS1A CLPX CLSPN CLSTN1 CLSTN3 CLTCL1 CLU CLUH CMTM3 CNIH3 CNNM1 CNTROB COL5A3 COL6A3 COPZ2 CORO1B CORO1C CORO7 COXFA4 CPNE2 CPNE8 CPVL CRACR2B CRAT CRIM1 CRKL CRLS1 CROCC CRTAM CSAD CSF1 CSF2 CSF2RB CSGALNACT1 CSGALNACT2 CSNK1G2 CSNK2A3 CSPG5 CSRNP1 CSTF3 CTDP1 CTH CTIF CTLA4 CTNNA1 CTR9 CTSB CTSC CTSD CTSK CTSL CTSS CTSW CTSZ CWC22 CXCR3 CXCR4 CXCR6 CXXC5 CYB561D2 CYBA CYFIP1 CYLD CYP27B1 CYRIA CYS1 CYTH1 CYTH2 CYTH4 DAAM1 DACT3 DAPK1 DAZAP2 DBF4B DCAF15 DCAF7 DCLRE1B DCTD DCTN2 DCTN3 DCUN1D5 DDHD1 DDI2 DDIT4 DDIT4L DDX18 DDX21 DDX24 DDX39A DDX55 DDX60L DEF6 DEF8 DEK DELE1 DENND11 DENND1B DENND3 DENND5A DEPDC1 DEPDC1B DEXI DGAT2 DGKD DGKG DGKI DGLUCY DHCR24 DHCR7 DHRS2 DHRS3 DHRS9 DHX32 DHX33 DHX36 DHX37 DICER1 DIPK1A DIS3 DIS3L2 DIXDC1 DLAT DLG3 DLGAP4 DLGAP5 DMAP1 DMD DNA2 DNAAF9 DNAH1 DNAJA3 DNAJB1 DNAJC11 DNAJC12 DNAJC18 DNAJC6 DNTTIP1 DOK2 DOK3 DOK6 DPF3 DPP4 DPY19L1 DPYSL4 DRAP1 DROSHA DSTYK DTL DTNA DUSP1 DUSP11 DUSP4 DUSP5 DUSP6 DYNC2LI1 DYNLRB1 E2F5 ECE1 ECT2 EDF1 EDNRA EDRF1 EEA1 EGLN3 EGR3 EHBP1L1 EHD1 EIF1AX EIF2AK3 EIF2AK4 EIF3C EIF3CL EIF4B EIF4E2 ELAC2 ELAPOR1 ELK3 ELMO2 ELP2 EMC7 EMILIN1 EMILIN2 EML6 EMP1 ENDOD1 ENGASE ENOX1 ENPP1 ENPP2 ENTPD4 ENTPD6 ENTREP3 EPAS1 EPC1 EPHA10 EPHB1 EPRS1 ERI1 ERLIN1 ERLIN2 ERMN ERMP1 ERN1 ERP27 ERP44 ERV3-1 ESD ESPL1 ETF1 ETS1 ETV7 EVA1C EVI2A EVI2B EVL EXD2 EXO1 EXT1 EXTL2 F2R F5 F8A2 FADS1 FADS3 FAF1 FAM107B FAM110B FAM111B FAM117A FAM117B FAM120AOS FAM193B FAM20B FAM222A FAM234A FAM234B FAM3C FAM50A FAM53B FAM78B FAM89B FANCF FANCG FARP2 FAS FASLG FASN FASTKD3 FASTKD5 FAXC FBLN2 FBXL15 FBXL16 FBXL20 FBXL3 FBXL4 FBXO3 FBXO32 FBXO41 FBXO45 FBXO48 FCF1 FCHSD1 FCHSD2 FCMR FDXR FERRY3 FES FGD2 FGF2 FGFBP2 FGFR1 FGGY FHOD1 FIGNL1 FKBP5 FLOT2 FLVCR1 FLVCR2 FLYWCH1 FMNL1 FN1 FNDC3B FOSB FOXB1 FOXK1 FOXM1 FOXO3 FOXO3B FOXP1 FOXP3 FSCN1 FSTL3 FTL FUOM FURIN FUS FUT7 FUT8 FXYD5 FYTTD1 FZD5 FZR1 G2E3 GAB2 GAB3 GABARAPL1 GADD45A GADD45B GADD45G GAK GALM GALNT10 GALNT12 GALNT18 GALR2 GALT GAR1 GAREM2 GART GATA3 GATAD1 GBA1 GBA2 GBE1 GBP2 GBP3 GCC2 GCN1 GCNT1 GDI1 GDI2 GEMIN4 GEMIN5 GET1 GFI1 GFOD2 GGH GGT1 GGTA1 GIMAP8 GINS2 GIPR GIT1 GJC1 GJD3 GLB1L2 GLB1L3 GLCCI1 GLDC GLIPR1 GLIPR2 GLP1R GLRX GMFG GMPR GMPS GNA15 GNAI2 GNAQ GNB4 GNG4 GNL3 GNLY GNPDA1 GNPDA2 GNPNAT1 GNPTAB GNRH1 GOLGA7 GOLGA7B GOLGA8A GPAA1 GPAT3 GPD2 GPKOW GPR107 GPR132 GPR135 GPR15 GPR155 GPR160 GPR18 GPR183 GPR68 GPR75 GPR84 GPRIN3 GPSM2 GPSM3 GPT2 GRAMD1B GRAMD2B GRAMD4 GRAP2 GRB10 GREB1 GREM2 GRIPAP1 GRK2 GRK3 GRK5 GRPEL2 GSDMB GSDMD GSDME GSE1 GSR GSTK1 GTF2H1 GTF2H3 GTSE1 GUF1 GXYLT2 GZMA GZMB GZMH GZMK H1-10 H2AX H3-3A H3-3B H3C10 H4C16 HACD2 HACD4 HAGH HAVCR2 HBEGF HBQ1 HCLS1 HCST HDAC6 HDAC7 HDHD5 HDIP1 HEATR1 HEATR9 HEG1 HELLS HELZ2 HERC5 HEXD HFE HILPDA HIP1 HIP1R HIVEP1 HIVEP3 HJURP HK1 HK2 HLA-B HLA-C HLF HMGA1 HMGA2 HMGB2 HMMR HMOX1 HMSD HNRNPA3 HNRNPF HNRNPLL HNRNPU HOMER1 HOOK1 HOPX HOXB2 HP1BP3 HPDL HPGD HRAS HS2ST1 HS3ST3B1 HS6ST1 HSD3B7 HSF2 HSF5 HSH2D HSPA1A HSPA4 HSPA9 HSPD1 HSPH1 HTATSF1 HTR6 HVCN1 IARS2 ICE1 ICOS ICOSLG ID1 ID2 IDH2 IDI1 IER5 IFFO1 IFFO2 IFI6 IFITM1 IFITM2 IFITM3 IFNG IFNGR2 IFT43 IFT80 IGF1R IGFBP2 IGFBP3 IGFBP4 IKBKB IKBKE IKZF1 IKZF3 IL10 IL12RB2 IL13 IL16 IL17F IL17RA IL17RB IL17RC IL1RN IL22 IL23R IL2RA IL2RB IL3 IL31RA IL32 IL3RA IL4R IL5 IL7R INAFM2 INCENP ING3 INPP4A INPP4B INPP5D INSIG2 INTS13 INTS7 INTS8 INVS IPMK IPO5 IPO7 IQGAP2 IQGAP3 IQSEC1 IRAG2 IRAK4 IRF2 IRF2BPL IRF4 IRF8 IRS1 ISCU ITGA1 ITGA11 ITGA2 ITGAL ITGAM ITGAX ITGB1 ITGB7 ITM2A ITM2B ITM2C ITPRIPL2 JAK3 JAKMIP2 JMY JPT1 JRK JRKL JUND KALRN KANK3 KANSL1L KAT2B KATNAL1 KBTBD11 KBTBD2 KCNA2 KCNAB3 KCNC3 KCNC4 KCNH3 KCNK1 KCNN3 KCTD12 KCTD17 KCTD7 KDM1A KDM1B KDM5B KDSR KHDC1 KHDC4 KIAA0040 KIAA1328 KIAA1671 KIF11 KIF13B KIF14 KIF18A KIF18B KIF20A KIF22 KIF23 KIF2C KIF3A KIF3B KIF4A KIFAP3 KIFC1 KISS1R KITLG KLF2 KLF3 KLF9 KLHL18 KLHL21 KLHL22 KLHL23 KLHL3 KLHL5 KLHL6 KLHL9 KMT5A KNL1 KNOP1 KNSTRN KPNA2 KPNA3 KPNA4 L2HGDH LAG3 LANCL1 LAPTM4A LASP1 LATS2 LBH LCK LCMT1 LCMT2 LCP1 LCP2 LEF1 LENG1 LENG8 LEO1 LEPROT LFNG LGALS1 LGALS3 LGMN LIMD1 LIMS2 LIN52 LIN7A LLGL2 LMAN1 LMBR1L LMBRD2 LMLN LMNA LMO4 LMO7 LOC102724971 LPIN1 LPXN LRP10 LRP12 LRPAP1 LRPPRC LRRC28 LRRC4 LRRC45 LRRC8D LRRCC1 LRRFIP2 LRRN3 LSM11 LSM14B LSP1 LTB LTN1 LY6E LYAR LYPLA2 LYST MACO1 MAD1L1 MAF MAGED2 MAK16 MAL MALT1 MAN1B1 MAN1C1 MAN2B2 MANEA MAP1LC3A MAP2K1 MAP2K2 MAP2K3 MAP3K5 MAP3K8 MAP3K9 MAP9 MAPK1 MAPK6 MAPK8 MAPK8IP1 MAPKAPK2 MARVELD1 MAST3 MAST4 MATCAP1 MATK MB MB21D2 MBD2 MBLAC2 MCAM MCCC2 MCFD2 MCM10 MCM2 MCM3 MCM4 MCM5 MCM6 MCMBP MCOLN1 MCPH1 MCTP1 MDFIC MDM2 ME2 MEAF6 MECP2 MED27 MED29 MED30 MEF2D MEGF6 MELK MESD MESP1 METAP2 METRNL METTL15 METTL22 METTL8 MFAP1 MFGE8 MFHAS1 MGA MGAT4A MGAT5 MICAL1 MICB MICU1 MIDEAS MIEF2 MIEN1 MIIP MIMS1 MKNK1 MLC1 MLEC MLLT3 MLLT6 MMACHC MMP25 MOB2 MOB3B MOCS2 MON1B MORN1 MPP7 MPST MRC2 MRM1 MRM2 MRPL27 MRPL39 MRPL51 MRPS26 MRPS27 MRPS6 MSC MSH2 MSH6 MSI2 MSRB2 MT-CO2 MT1F MT1G MTDH MTHFD2 MTR MTSS1 MTX3 MUS81 MVB12B MVP MX1 MXD3 MXD4 MYC MYCBPAP MYD88 MYDGF MYL6 MYL9 MYLIP MYLK2 MYO15B MYO1B MYO1E MYO1F MYO1G MYO3B MYO5A MYO7A MYO9B MYPOP MZB1 N4BP3 NAA15 NAA25 NABP1 NAGK NANP NAP1L3 NAT10 NCALD NCAPG NCAPH NCAPH2 NCBP1 NCF4 NCK2 NCKAP1 NCKAP5L NCOA2 NCOA7 NCOR2 NCR3 NDC80 NDRG1 NDRG4 NDST1 NDUFAF3 NECAP2 NECTIN3 NEFH NEK2 NEK6 NELL2 NENF NET1 NEU3 NEXN NF2 NFATC1 NFE2L1 NFE2L2 NFIX NFKB1 NFKBIA NFKBIB NFU1 NGRN NHS NIBAN1 NIPAL4 NKG7 NKRF NLN NLRC3 NLRP1 NLRP3 NMD3 NME7 NMNAT3 NMRK1 NOA1 NOC3L NOL8 NOLC1 NOMO2 NOXA1 NPC2 NPDC1 NPIPA1 NPIPA7 NPIPB12 NR4A3 NRBP1 NRP1 NSUN4 NT5E NTAN1 NTNG2 NUCB1 NUDCD1 NUDT21 NUDT3 NUF2 NUGGC NUMB NUMBL NUP155 NUP58 NUSAP1 OASL OBI1 ODAPH OGDHL OGFOD3 OGFRL1 OLA1 OPTN ORAI1 ORC1 ORMDL3 OS9 OSBP2 OSBPL3 OSM OST4 OSTF1 OSTM1 OTUB2 P2RX4 P2RX7 P2RY11 P2RY14 P2RY8 PABPC1 PACSIN3 PAF1 PAFAH2 PAG1 PAICS PALB2 PANX2 PAQR3 PAQR7 PAQR8 PARP10 PARP11 PARP12 PARP3 PARP8 PASK PATZ1 PAXIP1 PBX4 PBXIP1 PCCA PCGF3 PCGF6 PCIF1 PCK2 PCSK7 PCTP PDCD11 PDCD7 PDE4B PDE4DIP PDE5A PDE6G PDE7A PDGFRB PDLIM2 PDLIM7 PEA15 PECR PELI1 PELI3 PER2 PERP PEX13 PEX5 PFDN5 PFKM PFKP PGAM5 PGAP1 PGAP3 PGPEP1 PGRMC1 PHF19 PHF3 PHGDH PHLDA1 PHLDA3 PHPT1 PHTF2 PICALM PIEZO1 PIF1 PIGW PIK3AP1 PIK3CD PIK3CG PIK3R4 PIKFYVE PIM1 PIM2 PIM3 PIN1 PIP4K2A PIP5K1B PIP5K1C PITPNM1 PITPNM2 PKNOX1 PLAAT4 PLAC8 PLCG1 PLCG2 PLCH2 PLCL1 PLCXD1 PLD1 PLEK PLEKHG2 PLEKHO1 PLIN2 PLK1 PLOD2 PLOD3 PLP2 PLPBP PLRG1 PLS3 PLXNA3 PM20D2 PMS2 PNKP PNMA2 PNPLA2 PNPLA6 POLA1 POLD1 POLD3 POLR1B POLR2A POLR2D POLR2M POLR3G POM121 POMT1 POU2AF1 POU2F1 POU2F2 POU3F1 PPA1 PPARD PPARG PPARGC1B PPAT PPID PPM1M PPOX PPP1CA PPP1R18 PPP1R2 PPP1R37 PPP1R3E PPP1R3F PPP3CA PPP3CB PPP6R2 PRAG1 PRDM1 PRDM8 PRELID3B PREP PRF1 PRKAR1A PRKAR1B PRKD3 PRMT3 PRMT5 PROK2 PRPF40A PRPS2 PRPSAP1 PRR11 PRR5L PRR7 PRRX2 PRSS23 PRUNE1 PSAP PSAT1 PSD3 PSIP1 PSMC3 PSMC3IP PSME4 PSPH PSRC1 PTEN PTER PTGER1 PTGER2 PTGIS PTGS2 PTMS PTPN13 PTPN14 PTPN22 PTPN7 PTPRJ PTPRK PURB PUS7 PUS7L PXDN PYCR1 QSOX2 QTMAN R3HCC1 R3HDM2 RAB11B RAB20 RAB2B RAB34 RAB38 RAB39B RAB40A RAB5C RAB6A RAB8B RABEP1 RABGAP1L RAC2 RACGAP1 RAD1 RALGDS RANBP2 RAP1A RAP1B RASA3 RASAL3 RASGEF1A RASGRF2 RASGRP3 RASGRP4 RBM12B RBM14 RBM15B RBM17 RBM23 RBM47 RBM7 RBMXL1 RCAN1 RCAN2 RCBTB2 RCC1 RCOR3 RDH10 RDH14 REEP3 REEP4 REEP5 RELB RETREG1 RFC1 RFC3 RFK RFLNB RFNG RFWD3 RFXAP RGPD6 RGS1 RGS19 RGS9 RHEB RHOH RHOQ RHPN2 RIF1 RIMKLA RIN3 RIPOR2 RMDN1 RMI1 RMI2 RNF115 RNF138 RNF144A RNF149 RNF157 RNF168 RNF19A RNF19B RNF213 RNF26 RNMT ROBO1 RORA RP2 RPAP1 RPL22L1 RPRD1A RPS27L RPS6KA1 RPS6KA4 RPS6KA5 RPTOR RRAD RRAS RRAS2 RRP1B RSL1D1 RSL24D1 RTL10 RTN4 RTTN RUBCNL RUMY1 RUMY2 RUMY3 RUMY4 RUNDC1 RUNX1 RUNX3 RYK RYR1 S100A10 S100A11 S100A4 S1PR4 SACK1D SACK1E SALL2 SAMD10 SAMD8 SAMD9 SAMD9L SAMHD1 SAMSN1 SAPCD2 SAR1A SARM1 SASH3 SATB1 SAV1 SBK1 SBNO2 SCARB2 SCART1 SCD SCML1 SCO1 SCP2 SCPEP1 SDAD1 SDC4 SDCBP SDHAF3 SDK2 SEC11C SEC14L1 SEC24A SEC61B SEC63 SECTM1 SEH1L SELENOK SELENOW SELPLG SEMA4D SERAC1 SERF1B SERPINB8 SESN2 SESN3 SETBP1 SETD4 SETD6 SFXN2 SFXN5 SGMS1 SGO1 SGO2 SGPL1 SH2B3 SH2D2A SH2D3C SH2D5 SH3BGRL3 SH3BP1 SH3BP2 SH3GLB2 SH3YL1 SHC4 SHCBP1 SHFL SHISA2 SHKBP1 SIAE SIGMAR1 SIMC1 SINHCAF SIRAL2 SIRT1 SIRT2 SIT1 SKA1 SKA2 SKIC2 SLA SLA2 SLAMF1 SLAMF7 SLBP SLC12A8 SLC12A9 SLC15A4 SLC16A2 SLC16A9 SLC19A2 SLC1A4 SLC1A5 SLC22A4 SLC25A15 SLC25A16 SLC25A4 SLC26A11 SLC28A3 SLC2A4RG SLC2A8 SLC30A4 SLC30A5 SLC35B1 SLC35F3 SLC36A4 SLC37A1 SLC37A3 SLC38A10 SLC38A2 SLC39A3 SLC44A2 SLC60A2 SLC66A2 SLC75A1 SLC7A1 SLC9A9 SLC9D1 SLFN11 SLFN12L SLFN13 SLFN5 SLX4 SMAD3 SMAD7 SMCO4 SMCR8 SMIM15 SMO SMOX SMPD1 SMTN SMURF2 SNAI3 SNN SNRK SNTB1 SNTG2 SNX18 SNX20 SNX29 SNX30 SNX9 SOBP SOCS1 SOCS2 SOCS4 SOD2 SORD SORL1 SOX12 SOX2 SOX4 SPAG1 SPAG5 SPATS2L SPC25 SPCS3 SPDL1 SPEF2 SPIN1 SPINT2 SPOCK2 SPON2 SPPL2A SPR SPRED1 SPSB1 SPTBN1 SPTY2D1 SPX SRGAP2 SRGAP2C SRGAP3 SRGN SRP68 SRPK1 SRPRA SRRM1 SRSF5 SSBP3 SSH3 SSRP1 ST3GAL1 ST3GAL5 ST7 STAT4 STAT5A STAT6 STAU1 STAU2 STC2 STING1 STK10 STK17B STK26 STK35 STK38 STMN1 STN1 STX1A STX3 STX5 STX8 STXBP3 SULF2 SUMF1 SUMO3 SUN2 SUPT16H SURF6 SYDE2 SYNCRIP SYNJ2 SYP SYPL1 SYTL1 SYTL2 SYTL3 TAB2 TACC3 TAF1D TAF4B TAGAP TANK TAP1 TARBP1 TARBP2 TARS1 TASOR TBC1D1 TBC1D10C TBC1D4 TBC1D7 TBL1X TBX21 TC2N TCEA1 TCEAL1 TCF25 TCF3 TCF4 TCF7 TCIRG1 TCOF1 TCP11L1 TEAD4 TENT4B TENT5C TERT TFAM TFAP4 TFDP1 TFEB TFR2 TGFB3 TGS1 THAP6 THAP9 THEM5 THEM6 THUMPD2 THY1 TIAM1 TIFA TIGD1 TIGD6 TIGIT TIMM22 TIMM23B TIMM8B TIMP2 TINF2 TIPE1 TIPIN TKFC TLE5 TLNRD1 TM7SF3 TMC6 TMCC2 TMCC3 TMCO6 TMEM106C TMEM116 TMEM120A TMEM123 TMEM131L TMEM151B TMEM154 TMEM160 TMEM161B TMEM163 TMEM170B TMEM175 TMEM178B TMEM18 TMEM220 TMEM237 TMEM242 TMEM259 TMEM263 TMEM273 TMEM59 TMEM71 TMEM9B TMPO TMPRSS6 TMSB10 TMSB4X TMTC1 TNFAIP3 TNFRSF11A TNFRSF14 TNFRSF18 TNFRSF1B TNFRSF4 TNFRSF9 TNFSF10 TNFSF13B TNFSF14 TNFSF9 TNIP2 TNIP3 TNK2 TNPO1 TNS1 TNS3 TOB2 TOLLIP TONSL TOP1MT TOP2A TOP3A TOPORS TOR3A TOX TP53BP2 TP53INP1 TP73 TPM4 TPP1 TPRG1 TPST2 TPX2 TRABD TRADD TRAF3 TRAF3IP3 TRAF5 TRAK2 TRAM1 TRANK1 TRAP1 TRAPPC1 TRAT1 TRIB1 TRIB2 TRIB3 TRIM25 TRIM44 TRIM59 TRIM8 TRIM9 TRIP13 TRIR TRMT10C TRMT5 TRMT6 TRNAU1AP TRNT1 TROAP TRPC4AP TRPV2 TSC22D4 TSHR TSPAN17 TSPAN2 TSPAN32 TSPAN33 TSPYL5 TSR1 TST TTC19 TTC21B TTI1 TTK TTLL12 TTLL7 TUBA1C TUBB TUBB4B TUBB6 TUBE1 TUBG1 TUBGCP5 TUBGCP6 TUG1 TULP4 TXK TXLNA TXNDC11 TXNIP TYMP TYRO3 TYW3 U2SURP UAP1 UAP1L1 UBAC2 UBALD2 UBAP2L UBASH3B UBC UBE2C UBE2G1 UBE2O UBE2S UBQLN2 UBR7 UBXN11 UCHL1 UCP2 UEVLD UFM1 UGCG UGP2 UHRF1 UNC119B UNG UPF1 UPRT UQCRB URB1 URB2 USP18 USP20 USP42 USP44 USP48 USP53 USP6NL UST UTP20 UXS1 VAMP2 VAMP5 VANGL1 VASH1 VASP VAV1 VAV2 VAV3 VCL VDAC1 VIM VPS18 VPS25 VPS28 VPS29 VPS37B VPS54 VPS72 VSIR WARS1 WASF1 WASHC3 WBP1L WDCP WDHD1 WDR1 WDR13 WDR17 WDR3 WDR35 WDR43 WDR45 WDR75 WDR76 WDTC1 WHRN WIPI1 WNK2 WNT16 WRAP73 WRN WWC3 WWP2 XPO5 XPO6 XPOT XRCC1 XRCC2 XRN2 XYLT1 YARS1 YBX3 YIPF2 YJU2B YPEL1 YPEL2 YPEL3 YPEL5 YTHDF2 ZAP70 ZBED3 ZBTB10 ZBTB11 ZBTB14 ZBTB17 ZBTB21 ZBTB25 ZBTB32 ZBTB44 ZBTB7B ZC3H12C ZC3H12D ZC3H15 ZCCHC24 ZDHHC12 ZDHHC14 ZDHHC23 ZEB2 ZFAND6 ZFP36 ZFPL1 ZFR ZFYVE28 ZFYVE9 ZKSCAN1 ZMAT2 ZMYND19 ZNF100 ZNF121 ZNF141 ZNF142 ZNF143 ZNF146 ZNF160 ZNF180 ZNF189 ZNF195 ZNF24 ZNF251 ZNF254 ZNF256 ZNF263 ZNF268 ZNF286A ZNF317 ZNF32 ZNF333 ZNF33A ZNF33B ZNF354A ZNF354C ZNF367 ZNF397 ZNF41 ZNF43 ZNF443 ZNF445 ZNF470 ZNF480 ZNF507 ZNF524 ZNF584 ZNF585B ZNF587B ZNF594 ZNF649 ZNF652 ZNF658 ZNF671 ZNF677 ZNF683 ZNF696 ZNF704 ZNF710 ZNF718 ZNF736 ZNF766 ZNF785 ZNF80 ZNF84 ZNF891 ZNRF3 ZSCAN9 ZSWIM1 ZWINT
Column: 40164_2024_560_MOESM1_ESM.xlsx-Table_S7-Table_S7_The_differentially_expressed_genes_in_ADGRG1_vs_ADGRG1-_CAR-T_cells_adjusted_p-value_0_05

Genes (103): ACTN1 ADGRG1 AGPAT4 ANO9 AQP3 ASCL2 ATL1 BACH2 BFSP1 BLK C1orf21 CARMIL1 CCR7 CD248 CD27 CD28 CMKLR1 CX3CR1 CXCR2 DKK3 DPP4 EPHA1 EPHX2 ERBB2 FAM153A FCGR3A FGFBP2 FOXJ1 GCNT4 GLB1L2 GNLY GPR141 GPR27 GZMB GZMK HAPLN3 HID1 HOOK1 ID3 IL23A IL23R IQGAP3 ITGAM JAML KIF19 LAMP3 LEF1 LILRB1 LIMS2 LSR LTB LYPD3 MAL MLC1 MXRA8 NELL2 NKX3-1 NME8 NOG NRCAM NT5E PALLD PDGFRB PLAG1 PLAT PLEKHG3 PLOD1 PPP1R14C PPP1R26 PRF1 PRKN PRSS23 PTGDS PXDN RAB11FIP5 RCAN3 RETREG1 RGMB RNF157 RORC SCML1 SGCD SIRPG SLC22A17 SLC4A10 SLCO4C1 SNX9 SOX13 SUSD3 TBC1D4 TCEA3 TCF7 TNFRSF13C TNFSF8 TNK1 TPSAB1 TPSD1 TRABD2A TSPAN18 TSPAN2 VIPR1 ZNF365 ZNF683
Column: 40164_2024_560_MOESM1_ESM.xlsx-Table_S9-Table_S9_The_differentially_expressed_genes_in_ADGRG1_vs_ADGRG1-_T_cells_from_AML_BM_adjusted_p-value_0_05

Paper: PMC11380426
